Paper: PMC4148959
Gene lists read by software from the paper's tables and supplementary files (Rummagene). Names were converted to human gene symbols, whatever the organism studied; row order is not kept.

Column: 12864_2014_6377_MOESM2_ESM.xlsx-micSeq8738-antibody_target
Caption: genomic DNA is critical to filter out false binding sites. For each of micSeq8738, micSeq**2**  Additional file 2: TFbindingMicSeqs.xlsx summarizes the “ transcription factor/ChIP-seq samples ” for three micSeqs. (XLSX 14 KB)
Genes (15): MAZ, RCOR1, MYC, FOXA1, TFAP2A, STAT1, TCF7L2, STAT3, GATA3, CHD2, FOXA2, SMC3, CEBPB, RFX5, ESR1

Column: 12864_2014_6377_MOESM2_ESM.xlsx-micSeq292-antibody_target
Genes (5): ZBTB7A, ZEB1, ELF1, REST, MTA3
